Paper: PMC4324732
Source: Rummagene, which extracts columns of genes from supplementary tables. Genes are given as human symbols even where the study used another organism, and not in the table's order.

Column: NIHMS621395-supplement-1.pdf-1-Gene_name
Caption: stain yielded Manders’ Colocalization Coefficients34 of M1 = 0.94 and M2 = 0.93, respectively (**Supplementary Results**)
Genes (8): EGF, SULF1, IFI27, SLC6A9, SLC13A4, PDK2, CRABP2, HOXD4

Column: NIHMS621395-supplement-1.pdf-2-Gene
Caption: stain yielded Manders’ Colocalization Coefficients34 of M1 = 0.94 and M2 = 0.93, respectively (**Supplementary Results**)
Genes (21): CRABP2, SULF1, HOXD4, SEC24D, WARS1, PDK2, SLC6A9, DDIT3, SLC13A4, MICAL2, REPS2, GAPDH, HYOU1, WIPI1, ARMCX3, TMEM50B, EGF, B2M, HERPUD1, TRIB3, IFI27
